Paper: PMC10710468
Gene lists read by software from the paper's tables and supplementary files (Rummagene). Names were converted to human gene symbols, whatever the organism studied; row order is not kept.

Column: 41598_2023_Article_48591.nxml--mRNA
Caption: The expression profiles of genes in GSE**1**  The hub hepatoblastoma metastasis-related genesSOCS2ERCC2NRSN2SPC24GLMPEHMT2TP53HMGA1NPM3EDIL3NREPSLC31A1SATB1
Genes (13): EDIL3, EHMT2, ERCC2, GLMP, HMGA1, NPM3, NREP, NRSN2, SATB1, SLC31A1, SOCS2, SPC24, TP53
